Gene lists read by software from the paper's tables and supplementary files (Rummagene). Names were converted to human gene symbols, whatever the organism studied; row order is not kept.

Genes (415): PSD2, SCN1B, VSNL1, FBXO2, FUNDC1, S100A1, SUSD2, EFHD1, NCALD, PAK3, KCNJ16, PHYHIPL, PLCL1, REEP1, ATP1A2, EEF1A2, ABLIM1, CEND1, GAB1, SYP, MAP1A, TTYH2, RBFOX2, AFF3, ENPP4, SCG5, MAPRE3, TST, GLUD1, PODXL2, MAPK9, ARHGEF9, GSTM5, SEC14L2, PPP1R1B, ARHGAP35, EVI2A, THRA, NEFL, RGS7, TAGLN3, DNAJB2, HSPB6, S100B, CALM1, UCHL1, ALDH1L1, ATP9A, UBE2QL1, ITIH3, GAD1, BEND6, OLFML1, SCN2A, DNAH2, KCNC3, PLEKHA6, MAP7D2, CD24, CRTAC1, AHCYL1, INA, PDHB, STMN4, EPB41L1, TTC3, LAMP5, PURA, IMPACT, LCAT, TMT1A, STX1B, CALM3, SLC18A3, PAMR1, PJA2, GRIA3, CBARP, PRPH, ACSBG1, LDB2, FAH, MBP, TIMP4, FGF12, NSF, SNAP25, THY1, STMN3, MICU3, CLTA, ABAT, SNCB, CNTN1, RNF112, CA2, TESC, NDUFAB1, GJB6, ACTR10, ZCCHC12, RIT2, PRKCE, SV2B, PYGM, ATP2B3, MLLT11, MAGI2, SRGAP3, SGSM1, HTR2C, GNG3, GSTT1, PDK2, RASGRF1, GNAO1, GOT1, PALS1, FDFT1, GPRC5B, PLCD4, DIP2A, PFKM, SYN2, RAB3A, OGN, MAPT, RTN1, DMRTA1, CLASP2, PPP1R1A, HHATL, TRIL, SLC6A1, KCNC1, GSTM1, AUH, MMD2, ANKRD34B, LGI1, DNAJC6, MPPED1, FAIM2, SNCG, GABBR1, MT3, DYNC1I1, JAKMIP1, SLC12A5, OPCML, UGT8, APLP1, TRIM2, GLS2, GPC5, PDIA4, NDRG2, POU3F3, SYT11, SPARCL1, MYH10, AGT, ERMN, ME1, C1QTNF4, TMEM98, LRATD1, VAMP2, PNCK, ELMOD1, SYNE1, SMARCD3, TRIM37, NCDN, PCSK1N, RAB6B, CADPS2, CKMT1B, NALCN, VAMP1, PFKP, TUBB3, PIP4K2A, LRP11, ENO2, ACSL6, SLC25A23, GABRG2, LIMK1, NDRG4, USP46, WNK2, CD99L2, GSTA3, FGF13, SSPN, ARHGEF26, GPLD1, TPPP3, OMG, AMER2, CHGB, ABHD3, S1PR1, CPLX1, LHPP, AQP4, SCOC, SLC32A1, HOXB6, PPM1B, AAK1, SYNGR3, NDUFA9, SNRPN, CHGA, PRNP, NEFM, SCG3, PTGDS, GABBR2, PGBD5, NTSR2, NTRK2, ATRN, SH3GL2, DCUN1D4, SYNJ2BP, FAM171B, RAB4A, SUB1, TSPAN7, ABCA2, PRKAA2, SPOCK2, MAP7, CABP1, TECR, ACHE, GAS6, PLEKHB1, DLGAP1, SC5D, ANK1, PAK1, CDS1, GABRG1, GAMT, SERPINE2, CKB, APOA1, PYGB, DISP2, ENTPD5, CLDN10, CSDC2, NTM, GUCY1B1, MAPK8IP2, HAPLN2, ATP1B1, CALB2, RNF128, RAB3C, ATP1B2, COL14A1, AGPAT3, TTYH1, DNM1, MLC1, CELF4, TAFA5, JPH3, SRPK2, NACC2, EIF4A2, CDK18, ADGRB2, DNAJC27, GNAS, SORT1, AGTPBP1, MAP1B, SCD, NAP1L5, ELAVL4, BIN1, NSG1, ADAM11, RYR2, APBA2, CPD, FASN, KCNJ10, CNTN6, RABL2A, CHN1, DENND5A, FGFR3, BCAN, NRXN1, ARAF, NDUFA8, GMPR, TLE5, SF3B4, CORO2B, ATP1A3, MGST3, SLC6A15, GABARAPL1, DVL1, PCP4L1, GDI1, IGF2, CMBL, ART3, ATP2B2, SEZ6L2, DBNDD2, LRSAM1, CAMKK1, PPP1R3C, PEX19, TSPYL4, DYNLL2, ASRGL1, PGM2L1, SV2A, DPP6, CLMP, CAMK2B, SLC25A33, CADPS, TNNC2, DNAJA4, DAO, KLC2, NNAT, STAU2, WASF1, CAMK2N1, SUSD4, NACAD, CHCHD10, ATP2A2, MFSD6, NEFH, NALF1, BCAT1, LRRC4B, NSG2, CIT, DIXDC1, HSPA4, KCNC2, SCN4B, PLP1, ALDH1A1, KLC1, PSAT1, APBB1, TMEM59L, TMEM38A, EPHA4, MYRF, ALDOC, SLC4A4, CASKIN1, RALYL, LGI3, TPM1, NDRG3, LDHB, SLC15A2, LINGO1, AGL, CAMK2G, ATP6V0E2, AOX1, STXBP1, RBFOX1, ADARB1, SLC24A2, FAM13C, TTLL7, STMN2, PHGDH, TYRO3, LRRC4C, NETO2, NECAB3, TPD52L1, RNF14, MSMO1, PPP2R2B, SLC22A17, IRGQ, CCDC92, CLXN, ADGRB3, ADGRL3, ABCD2, TNK2, ISOC1, ITFG1, ADHFE1, PADI2, SCN1A, PBX3, DDC, B3GALT5, SLCO1C1, NPTX1, RASGRP3
Column: pone.0157754.s004.xlsx-Acute_vs_pEAE-Downregulated_genes
Caption: lists of different or common genes at all disease stages can be found in **S3 Table**  Comparison between gene expression in MOG EAE and pEAE.(XLSX)  Click here for additional data file

Genes (75): KCTD4, HMGCS1, ACSS2, OPALIN, FNDC5, IDI1, GRB14, ACSL3, ACYP2, CNP, LSS, TRAK2, TSPAN2, KIRREL3, HMGCR, FEZ1, GNAI1, CMTM5, SHISA4, QDPR, BMP4, PCP4, CHN2, NRN1, INSIG1, PLEKHG3, MAL2, SQLE, SLC22A8, CYP51A1, ANO4, TGFA, GNG8, SLC22A23, DZIP1, TMCC2, PTPRD, SLC6A9, CDKN1C, RAPGEF4, FGFR2, RND2, DACT3, DHCR7, PVALB, PTN, MOG, TUBB4A, ELOVL6, KCND2, MCF2L, SLC13A3, PLLP, PPFIA3, SCCPDH, TMEFF1, GRM3, MAL, MAG, LPAR1, STMN1, NKD1, ANK3, HPCAL4, NREP, MOBP, EML1, PPP1R14A, TMEM163, CHODL, CCP110, VLDLR, KIF5A, BAALC, NRGN
Column: pone.0157754.s004.xlsx-Acute_vs_pEAE-Unnamed_11
Caption: lists of different or common genes at all disease stages can be found in **S3 Table**  Comparison between gene expression in MOG EAE and pEAE.(XLSX)  Click here for additional data file

Genes (524): STARD4, BTD, EPHA10, UST, FAR1, HHIP, SMTNL2, SCD, DLK2, TRIM59, ERICH6, ERBB3, KIF26A, CBX6, CHST3, VEGFA, LRRC10B, KCNQ4, SOX12, VWA5B2, FDPS, KLHL23, NIPAL4, GLRA2, FGD3, POLB, LYPD1, FNTB, GPR15, SLC25A1, ADAM19, HNRNPDL, SLC7A10, SERF1A, NKX2-2, DPY19L1, GAL3ST1, GSN, LPAR4, ITM2A, VKORC1L1, ZFP41, CDH11, SPOCK3, NT5C3B, TM7SF2, PLEKHG1, KCMF1, HOXB8, COXFA4, CAMK4, CTSK, UQCC2, FKBP1A, MCAM, MAGEL2, HAPLN1, SLC71A1, PPIL6, NDUFB2, CDC42EP2, GLRX5, CMPK1, EMID1, FNBP1, ITGB3, ASIC1, GPR85, COX14, RPL22L1, PRICKLE1, GPR17, DPYSL5, METRN, ASPA, ADO, SYT16, TSPAN9, SLC45A3, CYCS, TMEM97, TPPP, ACYP1, CD248, TMEM151B, SECISBP2L, FAM227B, TET1, HOXD1, HACD1, DACT1, SLCO3A1, ATXN7L3B, KCNQ5, KLHL4, DMRTB1, IGSF8, SLC30A1, HOXD10, SOX8, SEMA4A, DLGAP3, CPOX, JPH4, RAP1A, FABP7, NXPE4, ENPP2, KIT, TMEM41B, PAK5, SGSM2, YPEL2, GJC3, TJAP1, SOX10, GJB1, MKRN3, KLHL5, SH3TC2, FKBP1B, SYNPR, TANGO2, S100A16, NDUFA5, PTP4A1, NTS, TMEM183A, NKAIN2, SH3GL3, TSPAN17, SRD5A1, CENPW, ABTB2, SLC25A27, LGR6, RAB40B, CDH20, SLC35B2, MSMO1, POLR2K, FBXW7, PCDH19, UQCR11, STOX2, TLCD3A, TBC1D22B, DESI1, SMIM13, PKD1L2, KDR, TRAF3, ITGB4, USP6NL, PCDH9, SLPI, B3GAT1, HSD17B7, AQP6, POMGNT1, PIGQ, PRSS35, HOXD9, FAM216B, GRAMD2B, NEU4, CDK2AP1, MICALL1, RAB33A, JOSD2, TUBB2B, LRRN3, CLRN1, THOC7, PRKAR2B, SGK2, GRM5, BPGM, MEOX1, EXD2, SOX1, GJD2, VAMP3, PPP1R14C, ENOPH1, ELOVL2, H1-0, SST, AGPAT4, DNMT3A, COPRS, RNF7, HOXC10, COL4A1, LYNX1, MYCBPAP, MGLL, FYN, PGP, RTN2, ENPP1, SAPCD2, NRAS, HS3ST4, TMEM121, TMEM141, IGF2BP2, NRSN1, GNG11, MAZ, DRC12, AK7, ATP5ME, SC5D, ATP5MF, ARHGAP33, NTN1, PLA2G4A, ZDHHC14, BTBD16, KIF19, PRKCZ, NDNF, ACSL1, FOXN2, HSBP1L1, RDH11, TOMM40L, IL1RAP, FGFRL1, ETV4, TAFA2, TRNP1, DHRS13, MBLAC2, CDK16, TOMM5, HOXB9, EGFL6, COL2A1, ELOVL5, LRRN1, MMP9, BCHE, PRKCQ, RAP2A, COX7A2, MASP1, HS3ST2, VASH1, MPC2, EFCAB10, SEMA4D, LMO7, CDH10, TFRC, STX1A, SBF1, ENPP3, PCDH20, ATAT1, PHLDB1, SYTL2, SLC17A6, COPS9, CCNYL1, RNF144A, FSCN1, ANKS1B, GJC2, OLIG2, C1QL1, FOXO6, ATP5MK, HSD17B12, PANX2, CDH6, PDE6D, RPA3, EPHB1, CERS2, TSPAN15, SMYD1, UBE2G1, IGFBP2, NECTIN1, PMVK, CCDC28B, LDLR, RNF122, SLC17A7, TLCD3B, CLDN14, CDC42EP1, TTC9B, SNCA, FBLN7, RGS4, CARTPT, ATP5MG, ACSL4, TMEM240, JPH1, SH3D19, EBP, ELOVL7, CISD2, RXFP1, AIF1L, ADAM12, INKA2, ATP10B, KY, ADAMTS2, DCX, NID1, CLGN, RNF32, EYA2, NINJ2, TTPA, TIMM8B, C1D, PIGA, MYCN, KLHL2, CCDC13, GOLGA7, PANK3, UQCRH, HMGCS2, RNF141, GRP, DEPDC1B, SLC5A11, UTS2B, ATP5IF1, RASGRP2, PIK3C2B, MAP3K10, C1QL3, CACNG4, SERINC5, VBP1, TMPRSS5, CLDN11, FAM3C, GABRA2, COX6C, NDUFA1, RMDN3, MPZL1, HDAC9, TRIB2, COL11A2, IL23A, DHCR24, ABHD5, GNG4, RNASE1, GPR176, HEYL, CTNNBIP1, TMEM91, GNG13, SLC27A4, MVD, TMEM117, ZDHHC15, NRARP, RGS5, SELENOW, CTXN2, INSC, NR1D1, SLC34A3, ENPP6, CXXC4, MAGT1, SREBF2, TMEFF2, NDUFB6, SERP2, CCK, CDH15, PRR5L, PLXNB3, ACVR1C, PLEKHA1, HTR7, HOXA10, UBE2V2, JAM3, MAP4K4, TUBA1A, BTBD17, WSCD1, TEX15, GALNT13, GLTP, KCNIP3, MYOC, SEMA5A, LDAF1, NCAN, SEMA6A, AFAP1L1, RNF138, ZCCHC17, FA2H, BARX2, H1-2, TMSB10, ZDHHC9, URM1, HS3ST1, SPAST, SHROOM2, RASSF10, MGAT4C, UNC13A, HES5, KCNK5, SBK1, H2AJ, CLIC4, FBXO27, BCAS1, WASF3, MLF1, IDH1, ARC, THRSP, ELOVL1, LPO, ARSG, SPTSSA, PRRG1, PACS2, HSPG2, IGFBP4, THBS4, ZDHHC2, GPR37, LDLRAD3, PRR18, NDUFAF2, PROM1, FBN2, EHD1, SLC30A10, CLEC2L, TM2D1, FABP3, APCDD1, PDZRN3, MCF2, SCHIP1, MOB3B, GAS7, MYO16, TMEM229A, APLN, MAGEH1, HOXA9, OLFM3, ZMYND10, AACS, SRSF12, TLCD1, SLC25A51, PCYT2, ACAT2, KCNK13, TMEM121B, NSDHL, TMEM151A, UNC5B, ATP5F1E, REEP3, SLC4A2, TMX3, GRM8, MVK, DIRAS1, TMEM125, GPR26, DGKK, BMP2, ADRA1B, SPRYD7, RNPEPL1, TRIM36, CILK1, NDUFC1, TMEM200A, OLIG1, VIP, RAB37, COX7C, DCC, MZT1, GUCY1A2, RAB9B, NPB, TTR, RASL10B, NIPA1, ATP8B1, FREM1, MMP15, TRAPPC2, SRCIN1, MAP6D1, CDK5R2, DOCK10, PHLDA1, CHFR, TMEM278, TMEM132D, FANCC, NEGR1, H1-4, MRPS33
Column: pone.0157754.s004.xlsx-Acute_vs_pEAE-Unnamed_12
Caption: lists of different or common genes at all disease stages can be found in **S3 Table**  Comparison between gene expression in MOG EAE and pEAE.(XLSX)  Click here for additional data file

Genes (315): SRSF3, TTK, LY96, EEIG2, PNLIP, TIMP1, RPL27, SH3KBP1, EPB41L4A, RNLS, PCLAF, PTPN2, SPEG, ACSL5, CYB5A, CTNNB1, YME1L1, DSCC1, NPTX1, POLR1D, MX1, RPL34, IL6R, SERINC1, CFD, SRP54, CTHRC1, PNRC2, STRN3, RPL10, FCGR3A, TPM3, DHX36, GALNT2, F2R, CCNB2, SSR4, HSPE1, MTDH, KHDRBS1, H3-3B, HMGB1, UGCG, PPHLN1, JUN, HMGCS2, MAN1A1, RARRES1, CSRP2, TES, RBL2, NLK, RPS28, SMC2, UBD, COX5A, ATXN2, CD24, DHX9, RRS1, ZMIZ1, DYNLT1, NDUFB8, MYL12B, DR1, CCL2, CHMP5, TARDBP, RGS10, RIOK1, WTAP, SMPDL3A, BHLHE40, POLR2I, NAP1L1, RPL30, RIOX2, HMGN2, PCMT1, HS6ST1, ZFAND6, NFKB1, CXCL11, REEP6, ARHGAP15, PTPRS, SRSF10, LAMP2, MED19, FOLR2, HSD17B13, IRF2BPL, ARPC5L, ELAVL2, OLR1, PF4, CITED2, PHLDA1, CYRIB, SLPI, CAT, LMO4, CLEC10A, GRIA2, SINHCAF, GAP43, TMPO, YTHDF2, GNB1, MYT1, PLEKHA1, CDKN1C, MRPL13, NRCAM, SMNDC1, CFHR1, EDEM2, RAB10, ARHGEF7, PTP4A2, RNF19B, UXS1, RBM7, TOP2A, HSF2, CDK17, MT2A, TTR, NPC2, CXCL9, CCDC125, TMEM140, JUND, CYTIP, DYNC1LI1, LRRC8D, NMI, RELN, GPC3, CXCL13, LSM14A, USP14, BMP4, EIF5B, CXCL10, ACADL, SELENOP, CYFIP1, CCT6A, IRGM, B3GALNT1, CHSY1, MARCKS, TSC22D2, RPL23A, ABI3, GDA, ZFHX3, DUSP6, CASP3, PLAC8, TNRC6B, PAM16, CCNL1, HSD17B4, ENPP6, RRM2, RNASET2, LIMD2, GSTT2, CTSK, GGACT, MAP4K4, PTPRO, RGS9, TMEM123, CBX1, NACA, REXO2, NAMPT, VIP, SOX4, CYP7B1, SF3B1, HOXA5, PEX11A, BRCC3, LRRFIP1, HNRNPA1, ARGLU1, MACROH2A1, HNRNPA2B1, RET, LIN7C, RSU1, CAP1, RBM39, SRSF2, RTP4, ADCY4, GNGT1, DNAJB6, THBS4, DDX21, ELAVL1, ATP5MF, PDGFA, CIAO2A, MAP4K1, ZC3H18, CROT, KPNA1, RPS4X, CLPTM1L, RPL17, IARS1, NPM1, NUTF2, CDK1, USP42, MYL4, SLC6A6, EEF1A1, TRAM1, DENND3, REV1, ETFA, HNRNPC, IL18, SLC10A3, KIF20A, EDNRB, CSDE1, SLC14A2, RPS3, EIF5, DNAJC9, SCRG1, MKI67, GNG5, DEDD, CNOT9, CAV3, GM2A, TLR8, FCGR2A, PELI1, CPSF7, SKP1, SLC39A1, RGS1, PCDH19, RRAS2, GTF3C2, SEC11C, ACSL4, BID, FYN, PRSS35, TUBB4B, TAF13, KDELR2, PSMA2, YBX1, MAP3K12, NAA20, APH1A, NOP58, DALRD3, CISD2, ID2, CKS2, PIGZ, HMGB2, CTSE, PPIF, HPS3, EPHX2, RFK, NCOA4, SNRNP48, ARID1A, ELF2, CLEC9A, SULT2A1, OCLN, ETS1, WDSUB1, FCGR1A, FUT4, KMT2E, SPP2, ICOS, PTPRZ1, RBBP9, CR1L, F2, SUCLG1, PGAP2, ALCAM, SAA2, CHCHD1, CERS1, TMA7, PDZRN3, FCHSD2, AMBN, DLX5, SERBP1, TPP2, ATF1, IGSF6, RPS24, RAB11A, PCM1
Column: pone.0157754.s004.xlsx-Remitting_vs_pEAE-Upregulated_genes
Caption: lists of different or common genes at all disease stages can be found in **S3 Table**  Comparison between gene expression in MOG EAE and pEAE.(XLSX)  Click here for additional data file

Genes (181): ARHGDIB, CXCL14, FAM107A, P2RY6, CASP1, C1QA, TIFAB, CD37, GRN, DTX3L, TGIF1, ASAH1, ITGAL, APOBEC1, FURIN, SKAP2, APOC1, GUSB, CXCL16, IFNGR1, SLC1A3, LGALS3, SERPING1, GCNT1, CCNG1, SASH3, GCH1, MYLIP, CMTM6, IL18BP, CTSC, CMTM7, ABCA1, GPSM3, NFKBIA, C3, CD48, SCPEP1, IFITM3, A2M, HK2, UNC93B1, IRF5, ZFP36L1, RAC2, CTSZ, PSMB9, COL4A5, SYK, TYROBP, PYCARD, CALHM2, TMEM86A, CCL3, CSF2RA, VCAM1, MRC1, ABCG1, LY86, LYN, ELK3, GNS, RBPMS, PLEK, PSMB8, CYBA, LCN2, TAP1, MAN2B2, S100A4, LIPA, IFITM1, ERRFI1, TMEM119, PTTG1IP, HCK, ERAP1, JUNB, ANXA3, MAFB, LBP, MYD88, IGF1, C1QC, RSAD2, C2, TGFBR1, PRKCD, CXCL12, CYBB, VCL, FUCA1, SPON1, NEK6, SP110, MVP, NPL, FLI1, CTSH, GBP2, PDK4, HSPB1, PLBD1, CD53, TMEM176A, PLD4, CMTM3, FCER1G, DAPP1, CSF1R, SGK1, CTSS, CHI3L1, DOCK8, PABPC1, UCP2, LRG1, PIK3AP1, LILRB4, ANXA1, HTRA3, CASP4, GMFG, NFKBIZ, PTAFR, AIF1, KLHL6, CFH, BAZ1A, PTPN18, LYL1, LCP1, PTPN6, HEXB, PHYHD1, ARHGAP30, DAB2, STAT3, PYGL, XDH, BHLHE41, DNASE1L1, CD68, COTL1, PROS1, IFI30, TSPO, VASP, SFPQ, GPNMB, PLEKHF2, LCP2, MAF, C1S, HCLS1, CYP1B1, VAV1, CXCR4, CLEC7A, ZFP36L2, PTPRC, STAT1, TNFAIP2, RREB1, PROCR, OTULINL, CEBPB, CP, CD74, C1QB, MGST1, FERMT3, CORO1A, PLEKHO1, IRF1, ARHGAP25, GLIPR1, ID4, ARL11, TLR4, CD300A
Column: pone.0157754.s004.xlsx-Remitting_vs_pEAE-Unnamed_5
Caption: lists of different or common genes at all disease stages can be found in **S3 Table**  Comparison between gene expression in MOG EAE and pEAE.(XLSX)  Click here for additional data file

Genes (1063): ADAMTSL1, RHOU, DENND4C, PLP2, LY9, PDGFRL, TMEM52, IFITM2, SLC5A5, ZC3H12A, ANO6, AEBP1, STRA6, LOX, SLC16A10, RAB20, STING1, HPGD, LEFTY1, GBP1, SH2B2, TIFA, MMP19, FMO2, COL15A1, CASP6, TNFAIP3, MIDEAS, CSF1, CD52, CEBPG, PI16, MYOF, PCOLCE2, PLCL1, ICOSLG, NRROS, CARD6, TMIE, HPGDS, BMPR1B, BTG1, ANXA5, LCK, EIF4EBP1, ST6GAL1, AGMO, CLN5, PTGES, CTF1, PSME1, MAN1C1, HACD4, CNN3, ACKR1, AKNA, TRPV2, BCAT2, TENT5A, PXYLP1, IL21R, CST3, DNAJC1, IL1R1, SUCLG2, LAIR1, DNAJC3, CD274, MAP7, NFE2L2, ID1, C3AR1, MUC1, TNS3, IFIT3, SH3BP2, APOE, PPP1R18, ITGB7, IL13RA1, SLA, C1QTNF5, SERPINB9, PRDX6, OPLAH, LY6E, C1QTNF1, PAPSS2, PPL, LGALS3BP, TLR2, SLC2A9, HMOX1, ENDOU, STXBP2, CAPN2, PM20D1, LY6S, MET, LRP1, ARID5B, MID1, IRGM, RPS6KA1, GPAM, PLXNC1, NET1, STEAP4, CALHM6, DCLRE1B, IQGAP2, SLC15A4, ABHD14B, SLC6A13, RETSAT, RHOH, FHOD1, ARRDC1, NLN, TLR1, MAP3K1, EBI3, DRAM1, F13A1, SSC5D, AHR, NCKAP1L, FARP1, CRYBB1, SVIL, OAT, MAFF, PON3, SNAP23, JADE2, P2RY2, MR1, SLC7A8, EDN1, CCDC3, ECM2, SLC38A12, LGALS9, FREM3, FKBP5, NQO1, AGER, NRP2, CTSA, CRYBA4, UCMA, SLC14A1, IGF2, SQOR, HPSE, CRLF1, ACACB, MKNK2, HVCN1, NCF1, PLCE1, BCL2L11, CCDC88B, EDEM1, FES, TOR4A, PLCB2, USP18, TMEM144, HAVCR2, TEC, S100A6, RHPN2, CDH19, PLAUR, PAOX, LRRC1, F3, ECEL1, SAMSN1, HERC6, WNT9A, MAOB, AHNAK, MFSD1, P2RX7, PTPN22, FXYD1, PADI1, PARP4, KANK2, APOD, ARRDC4, RNPEP, OSGIN1, RAB32, HIF3A, VWA1, TMCO4, RORC, AMZ1, TFCP2L1, IL3RA, TLR6, CRTAP, CAMK1, HSPB8, CD63, PSTPIP2, SDC4, MSR1, ANXA4, FBLIM1, CD34, CD33, FMOD, ERLIN2, PLA1A, HLX, ARAP1, NT5DC1, HHATL, TCN2, TRIB1, CRLF2, MAP3K14, NLRC3, CCN5, GBP4, SCAMP2, CTSO, MGP, CTSB, PLCG2, IQGAP1, TCEA3, EML3, MMP12, SLAMF9, MAN2B1, SLC2A1, IKZF2, IL10RB, SERPINE1, TSC22D4, CD14, DHDH, ADCY7, EPHB4, PLEKHA4, RNF144B, COL6A3, ITPRIPL1, BCL3, IFIH1, SLC39A14, TGFBR3, XBP1, TRIM14, SLC8B1, ASB10, RAD50, NR4A1, TENT5C, CLEC5A, TGFBR2, PLSCR4, B3GNT7, ITPK1, AKAP13, CASTOR1, JCHAIN, SLC43A3, STOM, GALNT12, SIPA1, HHEX, EXD1, SLC15A3, IRF8, DENND1C, LAMA3, TCIRG1, GJB6, USP53, CNDP2, CCL19, RAB3D, GPR160, P3H2, ANKRD13A, SEC24D, AMDHD2, NRP1, PDLIM1, LUM, LILRB3, MEF2A, NFAM1, SMARCD2, MILR1, DDIT4, DPP7, TLR7, MRGPRF, RAB3IL1, NFATC1, TPP1, ANTXR2, CGAS, IL17RA, HSPA1B, SOWAHC, ATP6V0E1, MRC2, HS1BP3, MOCOS, CRIPTO, ECM1, TEAD3, CHEK2, TNFSF12, SEL1L3, SELPLG, PLA2G7, SLC2A10, CD84, GLI2, PTPRJ, GALNT15, GPR65, LMO2, MLC1, PLA2G15, GBGT1, DNA2, BLNK, NEURL3, HGF, STK32A, ADGRG6, SLC2A4, AKIP1, SOCS6, P4HA1, GRAP, NIBAN1, BAMBI, HDC, LONRF3, NHLRC3, GPR179, UBA7, RASL11A, VIM, KCNK9, FMN1, TLR9, GPR84, TRIM56, ALS2CL, TRIM21, IP6K3, GBP7, TNFRSF11A, LIPH, APBB1IP, DHRS3, NBL1, SRGN, DHRS1, ANGPT1, IFI35, AMPD3, PGLYRP1, AOX1, TMEM106A, TNPO1, BDKRB2, TREML2, PPP1R14B, DNM2, FLNA, EPHX1, AMOTL2, BCL6, RAI14, KLF4, DDR2, HYAL1, TEX11, ARL4D, RBM3, PLCB3, FNIP2, TOR3A, PLSCR1, POLR3E, PRODH, RTTN, SLC25A34, SCARA3, LTC4S, COPZ2, CRELD2, UBE2L6, MEF2C, SAMD9L, CD151, DMP1, ADAP2, CD44, NES, ADAM8, NCF2, H6PD, CRH, DAAM2, P2RX4, VMAC, GNA15, FYB1, SULT1A1, MMP11, PML, SCTR, HSPA2, ALOX5AP, CASP8, MN1, MAPKAPK3, DNAAF3, COQ8B, PALLD, TUFT1, LRRK1, STON1, SDF2L1, CSF2RB, HFE, VIPR2, EZH1, PLEKHF1, MAPK4, LDHD, ATF5, KLF2, CCRL2, DPT, PALD1, PLXND1, LRP5, NAT2, FN1, SUMF1, CRISPLD2, RAPSN, PER1, PLA2G3, ZMYND15, LRRC3, TAPBPL, IRAK2, PRSS23, LPIN3, SIGLEC5, MPEG1, LAG3, ID3, LPAR5, PARP12, SELENBP1, HACD2, BMP2K, TTC7A, SLC35D2, SLC25A24, TEAD1, ADAMTS9, VAT1, FAM114A1, S100A9, SP100, FAM20A, MAMDC2, CLIC5, GOLM1, LSP1, LPL, IFIT2, ACVRL1, CRIP1, FAM180A, ITGAM, SNX20, MPZ, ENTREP1, TGFB2, INPP5D, RNH1, SPI1, RHBDF2, HSPA1A, PAQR5, EYA4, GIMAP4, CNR2, PAWR, PIK3R6, SREBF1, PNPLA2, BMP6, ANKS1A, SOAT1, PGM5, BDH2, BCL2, SPRR1A, MAFK, EHD2, IGDCC3, CD22, PMAIP1, STARD13, GFAP, CD180, PRRX2, FOSL2, IL1A, COL13A1, SLAMF8, ZC3HAV1, THEMIS2, ARRDC2, CFLAR, DOK1, ADAMTSL3, PADI2, BIRC3, CD86, LTBR, SORBS2, OGDHL, HOGA1, ACSF2, TTC38, FAM167A, RCSD1, MXRA8, DBI, MCM3, B4GALT1, APLNR, S100A1, IL2RG, PHGDH, TNIP2, GPR157, ST8SIA6, DOCK2, PIK3R5, SAP30, PTX3, NMNAT3, CX3CR1, BGN, FRRS1, LST1, PIK3CG, MYO1C, EIF2AK2, GALNT7, SLC41A3, RNPC3, PYROXD2, OLFML3, CCL4, FXYD5, OSMR, ILDR2, PXN, SGPL1, KLF6, STAB1, SSH2, IL16, TNFSF11, CDK5RAP3, DOK3, SAMHD1, OSM, TXLNB, TAGLN2, IER2, AXL, KLF13, COL5A1, CLIC1, PTGS1, CRIP2, KLHL36, SEMA3B, TSPAN4, CEBPD, TBC1D5, PTK2B, EZR, LRGUK, LAPTM5, RBM46, GAB2, ANTXR1, RAB29, LPCAT1, PLIN3, IRF7, IFIT1, RCBTB2, COL1A2, TMEM176B, SLCO2B1, GPS2, SCNN1A, NUDT6, COL16A1, PLSCR2, CD9, GCNT2, EVA1C, SFRP5, SH3TC1, SLC67A1, DCN, WAS, IKZF1, INCA1, FMO1, HSPB2, SGK3, TNFRSF1B, SYNM, FCGR2B, CDKN1A, DDO, KYAT3, PTBP3, RAPGEF3, RGS14, KLF15, RIPK4, TM4SF1, PER2, MYH9, DNASE2, ATP6V0D2, PAMR1, SLC38A6, ABCC3, PDE3B, GALNS, TRIM47, SLC11A1, LRRN4CL, PKD2, TAP2, GGTA1, ADGRE1, ATF3, UAP1L1, ATAD2, TRPV4, LRRC25, ITPRIPL2, ABCG2, TXNIP, MICAL1, MSN, GADL1, CDO1, PRPS2, NUAK2, B2M, SOX9, EFEMP1, C1QTNF3, P4HA3, COL18A1, MERTK, MAN2A1, CPQ, TPCN2, GSDMD, BTG2, AFF1, MOB1A, CEBPA, ITGA5, IL4R, SH3PXD2B, RGL3, ACSS3, NAPRT, VAMP5, MTR, BST2, DCXR, HTRA1, CLN3, JAK3, ANXA2, NAGLU, SEMA3C, RCAN2, ISLR, CCL8, TICAM1, KIRREL2, PRELP, ST14, COLEC12, RIGI, SYNPO2, LRRC8A, TMEM154, KLRG2, PSD4, PLA2G5, NAGPA, RIN2, TNFRSF1A, NCF4, PBXIP1, IGFBP5, ATP10A, ADRB2, CD302, HSPA5, FAM167B, CPNE3, POU2F2, GIPR, D2HGDH, MS4A7, GSTP1, EFEMP2, MDC1, ARHGAP19, SLC1A5, ECHDC3, RBP1, AGPAT2, NFYA, IL36R, GLUL, RENBP, S100A11, PARP9, ELF4, IL33, ITGAX, LHFPL6, ATOH8, B3GNT8, CCR5, SULF1, GBP3, ADIPOR2, GPT2, S100A8, BATF3, EMP3, SLC29A3, AIM2, EPSTI1, CLCF1, ARHGAP9, CARD9, BTK, CYTH4, CHL1, GBP6, ATP11A, MDFIC, FKBP7, STK10, PPARG, GSTK1, PARP10, WDR62, GLIPR2, GPX3, MDFI, PLXDC1, MFNG, RINL, HTR3A, RNF186, NUPR1, TAPBP, NLRP3, HS3ST3B1, ACER2, CD80, CMKLR1, KCNK6, CAPN3, RHOJ, TBC1D2B, TIPE2, RIN3, ZNFX1, MBD4, FKBP14, WDFY4, FCGR1A, AGTRAP, TGFB1, NOTCH2, YAP1, MAP3K6, FGR, RUNX1, EMP1, DUSP1, ITIH5, PLEKHH2, SLC24A4, PRELID2, SUN2, ITGB5, HSD3B7, ETFBKMT, SKI, CD300LB, FGF2, FZD7, AASS, CRACR2B, OMA1, ARPC1B, CTTNBP2NL, ITGAD, GGT5, ENTPD1, MLXIPL, BIN2, XAF1, MYLK, TFPI, MYO7A, COX6B2, RFX2, SMAD6, MFSD11, SLC25A43, SERINC3, C4A, MCOLN3, FGD2, ZFAND4, GLIS3, IRAK4, GBP5, CYSLTR1, GFPT2, WFS1, TEP1, PIEZO1, CH25H, PXMP2, ZBTB42, SIGLEC1, IKBKE, SLC37A1, COL23A1, ZBTB16, CAVIN1, TLR3, MGMT, CYBRD1, MLXIP, GSTA3, ITPKB, RFLNB, CLK1, PLIN4, ARHGEF37, GMIP, CD109, SNAI2, RCN3, PTPN1, LACC1, DMPK, SPP1, CLU, TNS2, TREM2, ABHD15, CTSD, RIPK1, LHFPL2, TRIM25, SLC25A13, IL10RA, ARSB, ART3, RIDA, ETNPPL, CRYM, PARP3, USP2, CCDC102A, MYO1F, VAMP8, CASP12, LAMC3, LRRC9, RNF125, SLC7A2, NLRC5, CCL5, FLNC, POSTN, PDPN, IL12RB1, CCHCR1, FMNL3, MTHFD2, LYST, CTSL, AK3, PDIA4, ADGRG5, PARVG, ICAM1, TLE3, ADA, ANPEP, NAAA, CSRNP1, RASA4, PLIN2, IRF9, LAT2, IRAK3, SLC16A2, SLC39A11, LGMN, TGM2, MYZAP, BCO2, LXN, SIRPA, TMC6, CSF3R, FAS, LCAT, SOCS3, ATP10D, SLC16A3, ADORA3, RAMP2, PNPLA7, FGL2, FBLN2, C4B, KCNS1, TCAF2, IGFBP7, CCN1, IL6ST, PARP14, ADD3, TLN1, CDK5RAP2, THBS2, DGKA, VWF, PRCP, ZFP36, PLAU, P4HA2, ABCA9, FIBIN, CAPG, TOB2, TMEM37, SLC4A5, TNS1, HEXA, SLC22A4, PDLIM4, MYO1G, MAP3K8, HELZ2, NAGA, ANXA11, PPP1R1B, STAT6, TBC1D8B, GADD45G, PPP1R3B, IDH2, ITGB2, LOXL2, MAML2, IL6R, AGT, CFB, HCST, CHST11, SLC12A7, SUSD3, APOBR, LAMB2, DAP, ITPR3, TNFSF8, ITM2C, S1PR3, BST1, PLXNB2, HEY2, SLC66A3, ABCC4, NXN, LPXN, ITIH2, TNFRSF14, SPG21, PAX6, SFRP4, DPYD, IRAG2, PDCD1, SLC37A2, MYBPC1, VWA5A, PRICKLE3, FOXO1, STEAP3, NAALAD2, PIK3CD, SORBS1, LTB, TRAFD1, ADAM15, ARL5C, ANO1, MLPH, ALDH6A1, TBXAS1, CREG1, ASPG, SLC44A2, FAM111A, GALM, RNASE4, RASAL3, ADORA2B, STARD8, SHMT1
Column: pone.0157754.s004.xlsx-Remitting_vs_pEAE-Unnamed_6
Caption: lists of different or common genes at all disease stages can be found in **S3 Table**  Comparison between gene expression in MOG EAE and pEAE.(XLSX)  Click here for additional data file

Genes (738): COPS2, SERPINE2, YWHAE, FDFT1, DDA1, SIRT2, MAEA, OSBPL1A, UBE2V1, MORF4L1, CCND3, PLS3, CNMD, PPP2R2A, ARHGDIA, PI4KB, PJA2, UQCRFS1, FAM8A1, AOC3, ISCA1, UBE2L3, SLC11A2, DBI, ZNF260, HNRNPA3, PIP4K2B, ZER1, MGST3, ZFP91, TMEM59L, NFE2L1, S100A6, ARL2BP, CDC34, PRCC, GDE1, SLC16A1, MLC1, ARL2, PTPRA, DNM2, ACTB, RASGRF1, SAR1A, MDH2, DBNDD2, AGFG1, GNG3, AKIRIN2, SLC35A4, MAX, EFEMP1, FAT1, TESK2, RRAGC, MRPL53, UBE2M, TCF25, SMOC1, TMCC3, GMCL1, CIC, VAT1, ADAM17, ZBTB4, DAG1, NUDT9, ACOX1, KLC2, PIP4P2, ATF5, HSPA2, TPD52, COL3A1, HSD17B11, DIP2A, NSF, PYGB, SNRK, S100B, POLDIP2, GABBR1, NUB1, NANS, CFAP20, GPBP1, UCHL1, ANK1, IMPACT, DYNC1LI2, PLPP3, PSMA6, ATP6V1A, PPP2CA, TMED7, CD9, CAMK2B, ESD, MBP, RCC2, VAMP1, ATP6V0C, TRAPPC5, FKBP2, COX4I1, GATAD1, TNNC2, PTPRG, TMED2, IPO13, UBE2Q2, MATK, GMFB, DENND10, TXNRD1, ADIPOR1, ZEB1, MTMR4, PRKACB, P4HB, CD55, NT5C3A, WSB2, PPME1, CAND1, ANKH, SEC24B, MRPL2, ALDOA, MMP24, ABHD17A, CLTB, THY1, DPY30, FAM13B, RNASE4, SCD, ABHD8, MED30, SDHB, NPLOC4, YIPF2, KCNJ10, RETREG1, CTNNAL1, FASN, ACTG1, GYG1, DLG1, PEPD, AKAP12, PDE4B, STX5, HNRNPU, EIF4H, ACLY, SYT11, PIGT, NDRG2, ZFTRAF1, ZKSCAN1, ITFG1, TMEM214, MBNL2, LSM7, CIAO2B, GSTO1, CDK5, PRDX6, DDR1, DRG2, DDAH1, SNRPC, CPLX1, NDUFA11, CCZ1, PI4KA, POLR2E, TRA2B, PPP2CB, TMEM205, SCMH1, MMAA, SOD1, PAFAH1B1, TRIM35, ROCK1, RAB5A, CD164, ASIC3, NEDD4, STXBP5, HBS1L, RPL18A, SLC44A2, PEX2, TMEM109, LIMS2, HIGD1A, DPP8, MAPRE1, OTUB1, SRM, PPP2R1A, CDC42, SEC23IP, TACC1, MIF, TOMM40, PLEKHM2, SNCB, MFAP5, PPP6R1, MPC1, CNDP2, DGKZ, RAB7A, TECR, SBDS, CNOT8, ADGRB2, PARK7, SLC25A11, GPD1, ETNK1, ATP6V1E1, MAGED2, VCP, AGAP3, PKIA, CDC26, PNPO, SLC13A4, GAB1, DCTN3, SUB1, PSMD2, KLC1, SNU13, ATP1A1, CLASP1, SLC6A11, MAP1B, AKTIP, MAGED1, SSBP4, STX12, ANKRD40, PTGR3, GABRG3, ADD3, TOM1, SDHA, POLR2C, GDI2, VDAC1, PPM1A, NCOA5, STAU1, LONP1, SNAP25, MAP7D1, GJA1, SLC22A17, MAPKAPK3, DNAJC10, ATP1B3, SELENOT, FIS1, PPM1B, GTF2I, RC3H2, SFRP5, CALR, RESP18, RALY, SURF4, MAP4, AIP, DLD, RHOT2, MAPK6, SC5D, TMED10, ATP1B2, EIF4A2, ARRB2, RACK1, LEPR, ADK, DKK3, HNRNPM, CNTN1, ANKRD13A, KIF3C, SCOC, NAA35, SDHD, HIF1A, ADD1, MTCH2, MSS51, ARV1, NDUFS3, CFL2, MTCH1, PPP1R2, RIC8A, RAB1B, TOLLIP, SDHC, HSPA9, ATP5F1D, GRINA, SIRPA, ART3, BMP6, EPS15, VPS11, PURB, NUCB1, PIN1, PSAP, SORT1, SUSD2, RAB5B, FXYD6, RWDD4, SQSTM1, SIRT3, TBCC, FOXE3, GHITM, SDC4, TMF1, APLP2, GSTA3, NIBAN2, RPL9, NUDT4, PTOV1, TPGS1, SNX17, CABP1, ACADSB, CAVIN3, RAB3A, CWC15, BABAM2, CHCHD5, CIAO1, ALDOC, MID1IP1, PCSK2, NFIA, P4HA1, SDHAF3, CHCHD2, CDC42EP4, PRTFDC1, OGT, DENND5A, IDH3B, ANAPC5, SLC2A1, ATP9A, BTBD2, NECAP1, BCKDK, AHNAK, ARL1, AKT2, ACO2, AIG1, MYL9, SUPT5H, ACTN4, ASMTL, LONP2, NPTN, HSPBP1, LRRC47, TAOK1, CALD1, HSP90B1, RHOB, NRG1, TXNL1, ZC3H7B, PSMC2, RAB11B, CAPNS1, NTAN1, KIFAP3, SRPK2, SRC, TMEM50B, ANKRD46, MKRN1, MRPL42, UBXN1, ITM2C, GALNT1, PPP1R1B, PDHB, PIK3R2, CERCAM, DCN, SF3B4, FKBP9, UGP2, YPEL5, NDUFS4, PPIA, EIF5A, MTFR1L, TWF1, RNF4, GTF2F1, EPRS1, CHGA, STARD3, SNRPD2, YAF2, DNAJA4, HNRNPK, PHPT1, CALM1, MAPK8IP1, LAMA2, SPOCK2, MXD4, PGM1, POU6F1, GNB5, OXSR1, ATG9A, FUNDC2, UBE2J2, HAPLN2, DSTN, LGR4, RHOA, PGAM1, PSMB6, BIRC2, B2M, SRPRB, SNX10, NFIB, USF1, GOT2, NDRG3, PAFAH1B2, GRB2, GRM7, INO80C, PHB1, VEGFB, MAPRE3, DNM1L, DUSP1, SGCB, G3BP2, MSMO1, STMN4, DNAJA2, ATP1A3, CBR1, NDUFC2, TAF9, NBL1, ADAM10, PTDSS2, HNRNPF, CX3CL1, UBL3, SGCE, NDRG4, GPAM, USP32, PKM, USP19, HADHA, GAPDH, PYGM, CD81, PTPA, ITGA6, LARP1, UBE2QL1, SLC27A1, ATP2B2, PGM2L1, STX6, BCAR1, UTRN, KCNC4, EIF4G1, BOLA1, GNA12, NUP62, ENTPD4, H3-3B, CAV1, PTGDS, CLNS1A, KCNK1, PABPC4, HDAC5, APBB1, VSNL1, INPP5F, TMED4, NDUFS1, ENSA, PRKX, FGFR1, AP2B1, SLC38A2, UBXN6, PSMB5, KCNE1, RAP1GAP, DBNL, SYT4, ALDH3A2, TXNIP, CHN1, RB1, CLSTN1, POLR2M, ALDH7A1, FN1, ADGRG1, GABRG2, ATP5PO, RNF187, PARVB, SNCG, PDHA1, LGI3, GPD2, PAK2, ST3GAL5, SMU1, TOX4, CTTN, GLUL, CSNK1G2, OLFML1, HMGA1, MPZ, SYNE1, KCNA1, MAP2K1, FRS2, NAPA, RTN3, CREB3, CALM3, GNB2, AP1S1, GSTP1, SNRPN, RTN1, RGCC, CDC37, SLC12A2, RBFOX2, SPTAN1, MRPS7, PCBP3, MLLT11, PDIA4, PPP3R1, ACHE, CLTA, SGTA, MFN2, SLC30A9, MAP2, RNF167, NAP1L4, NEFL, NXF1, RPL8, PSMG4, NDUFS8, CAMK2G, ARPC2, AP3D1, GPI, PRAF2, BIN1, ST13, SH3GL2, RANBP3, PRKCB, FBXO22, RAB4A, NDUFV1, NAPG, PAM, KCNT1, CHKA, KARS1, LRP6, MDH1, LIMCH1, KIF1A, ATF4, ASAP1, PHGDH, GPHN, SORD, NAA38, STX1B, MAPK9, ANXA5, MRPL17, HIVEP2, PAK1, ADAR, PMP22, FAM120A, SRP9, ATP6V1B2, JAK1, LRRC59, NCAM1, MXI1, EFTUD2, RAB3GAP2, UQCRC2, PCNP, HNRNPL, DDRGK1, ARF1, HK1, AKT1, LRRC4B, GDI1, NCKAP1, SNRNP70, EZH1, FSTL1, RAD23B, SERPINH1, TRIM23, SPARC, ATP5PD, SLC25A17, PPP2R5C, CNOT2, CS, CANX, NIPSNAP1, ADAM9, HSBP1, GTF3C1, UBTF, HSPD1, FH, RALBP1, RAB2A, GRK2, PFKP, ANP32E, SCP2, VAMP2, PHB2, ARL8A, LGALS8, FGF1, BCL2L1, TPM2, SYPL1, RTKN, ACTA2, CNEP1R1, UBA1, TKT, PFKM, PLOD1, DUSP3, SORL1, ZFAND3, NFYC, HPRT1, DLST, PMM1, ACKR3, OAZ1, SFXN1, APP, SLAIN2, CCT7, DAZAP2, DYNLL2, DNAJC5, OAT, CRYAB, MAPK1, MPRIP, RBM4B, NEURL4, SRSF6, COPS7A, BRMS1L, PEBP1, UBE2D2, CALCRL, SPTBN1, U2AF1L4, CYB5R3, RNF181, GP1BB, RPL7L1, EEF2, ARAF, MAT2A, HSPH1, SYF2, PRKAR1A, SARNP, GABARAPL1, RAC1, DPP6, RETSAT, RCAN2, BCAT1, CTNNA1, GPX4, LGALSL, FBXO25, TNFRSF21
Column: pone.0157754.s004.xlsx-Remitting_vs_pEAE-Downregulated_genes
Caption: lists of different or common genes at all disease stages can be found in **S3 Table**  Comparison between gene expression in MOG EAE and pEAE.(XLSX)  Click here for additional data file

Paper: PMC4927105 (part 2 of 3)
